Paper: PMC10269832
Source: Rummagene, which extracts columns of genes from supplementary tables. Genes are given as human symbols even where the study used another organism, and not in the table's order.

Column: spectrum.04292-22-s0001.pdf-2-Gene_Name_Ensembl
Genes (30): ABCA1, ADAM28, ALAS1, CALM2, CES1, CLEC2B, CLIC1, CLTC, COP1, DUSP1, FFAR2, H4C2, HLA-C, HNRNPK, IGSF6, IRF2BP2, LIMK2, NFKB1, NOMO2, OGT, RASSF5, RPS9, SASH3, SGK1, SKIL, TMPRSS11D, TPPP3, TRANK1, UGDH, ZFP36

Column: spectrum.04292-22-s0001.pdf-3-H2BC21
Genes (39): ABCA13, AQP9, CALM1, CCT8, CXCR4, DUSP6, EIF4A2, EIF4B, FTH1, H1-4, H2BC9, HIPK3, HLA-DPA1, HSPA1A, HSPA6, IFITM3, MAP3K8, MYL12B, NBPF14, NFKBIA, OGA, PFDN5, PGK1, PI3, PJA2, PPP4R1, PRKDC, RAB24, RPL15, RPL27, RPL27A, RPL37, S100A11, SQOR, STAT1, TRIP12, UBA52, ZC3H11A, ZFP36L1

Column: spectrum.04292-22-s0001.pdf-4-RPS19
Genes (40): ADH1C, AHNAK, AP2B1, CTSS, DDX5, DMXL2, EIF4G2, EPAS1, FAM216B, FOS, HCLS1, HIPK1, HNRNPF, HSPH1, LDHB, LYZ, MBNL1, MGAM, NBPF26, NQO1, PLAU, PROM1, PSAP, RPL22, RPL24, RPL30, RPL36A, RPL37A, RPLP0, RPS2, RPS29, RPSA, SLC71A1, SOD1, TLR2, TMEM71, TUBA1B, USP9X, VASP, XRN1

Column: spectrum.04292-22-s0001.pdf-5-TOP2B
Genes (41): ATP2B1, BIRC6, CNOT1, DAPP1, EIF2S3, ERBIN, ETS2, GNA13, H2BC4, HCK, HLA-B, HLA-DRB1, HSD17B11, IL1RN, IQGAP1, KIF5B, MARCHF7, MATR3, NIBAN1, PABPC1, PICALM, PRDX1, PUM2, RASSF2, RPL13, RPL23, RPL29, RPL31, RPL34, RPS21, SF3B1, SH3BGRL, TNFRSF10C, TNKS2, TOMM7, UBR2, WDFY3, XPO6, YIPF1, ZFAND5, ZFP36L2

Column: spectrum.04292-22-s0001.pdf-6-XBP1
Genes (39): B4GALT5, BACH1, CAPZA1, CASP4, CHD1, CIMIP1, COPB1, CSF3R, EIF3L, ELOVL5, FAM107B, GDI2, H3-3B, H4C5, HLA-E, HSP90AA1, IFITM2, LYST, MNDA, MSN, PELI1, RANBP2, RPL11, RPL35, RPL35A, RPL41, RPL7A, RPLP1, RPS10, RPS13, RPS15A, RPS27, RPS3, RPS7, SORL1, STK17B, TNFSF10, UBB, VPS13C

Column: spectrum.04292-22-s0001.pdf-7-H2BC8
Genes (40): ATP6V1B2, C5AR1, CAP1, CD14, DDX3X, DNAJA1, EHF, GLUL, GSTA2, H1-2, H3-3A, H4C3, HCAR2, HCAR3, HSP90AB1, HSPA8, IVNS1ABP, KLF6, NFKBIZ, PDE4B, PRDX5, PROK2, RIPOR2, RPL13A, RPL17, RPL19, RPL23A, RPL26, RPL32, RPLP2, RPS17, RPS18, S100A9, SAMD9, SERPINA1, SETX, SLPI, TNFRSF1B, TPT1, TUBA1A

Column: spectrum.04292-22-s0001.pdf-8-IFNGR1
Genes (38): ARHGDIB, CD44, CMTM6, COXFA4L3, DOCK11, EEF1A1, FPR2, GPCPD1, HLA-A, IFNGR2, JMJD1C, LMNB1, MXD1, NCOA4, PFKFB3, PLXNC1, PNRC1, RACK1, RNF149, RPL10A, RPL12, RPL6, RPL7, RPL9, RPS11, RPS12, RPS23, RPS8, SAMSN1, SARAF, SAT1, SDCBP, SLC38A2, SMCHD1, TMBIM6, TMEM123, UTRN, VMP1

Column: spectrum.04292-22-s0001.pdf-9-BAZ1A
Genes (38): BTG1, CCNL1, CD53, DDX17, EEF1B2, EEF1G, ELF1, FCGR2A, GK, HLA-DRB5, IFI16, LAPTM5, LYN, MCL1, NAMPT, NFIL3, OSM, PLEK, PPIF, RPL10, RPL21, RPL3, RPL39, RPL5, RPS25, RPS27A, RPS4X, RPS6, S100A8, SLA, SLC2A3, SLC6A14, SOCS3, TMSB4X, TNFAIP3, TRIB1, TXNIP, VNN2

Column: spectrum.04292-22-s0001.pdf-10-NCF2
Genes (24): ACSL1, B2M, BTG2, CXCL8, CXCR1, CXCR2, FBXL5, FCGR3B, FPR1, G0S2, HLA-DRA, IL1B, LCP1, LITAF, MAL, MSMB, NFE2L2, PTGS2, PTPRC, RESF1, RGS2, RPL4, RPS3A, SRGN

Column: spectrum.04292-22-s0001.pdf-16-BACH1
Genes (7): CHD1, DDX5, EHF, ELF1, EPAS1, ETS2, FOS

Column: spectrum.04292-22-s0002.xlsx-hTFtarget-TF
Genes (54): ARRB1, ASCL1, ATF3, BCL3, BDP1, BHLHE40, BRCA1, BRD4, BRF1, BRF2, BTAF1, CEBPB, CHD1, CREB1, CTCF, E2F6, E2F7, EHF, ELF1, EP300, ETS1, FOSL2, FOXA1, FOXA2, GABPA, GATA3, GATA4, GTF2B, HIF1A, HSF1, JUN, JUND, KLF4, LMNB1, MAFK, MAX, MAZ, MED1, MXI1, MYC, NKX2-1, NR3C1, PBX3, PIAS4, POLR2A, POU5F1, RAD21, RB1, RBL1, RBL2, RCOR1, RELA, REST, RFX5

Column: spectrum.04292-22-s0002.xlsx-hTFtarget-Differentially_expressed_genes
Genes (281): ABCA1, ACSL1, ACTR3, ADAM28, AHNAK, ALAS1, AP2B1, ARHGDIB, ATP2B1, ATP6V1B2, B3GNT5, B4GALT5, BACH1, BAZ1A, BTG1, BTG2, C5AR1, C6orf62, CAP1, CAPZA1, CASP4, CCNL1, CCT8, CETN2, CHD1, CHST15, CHSY1, CLEC2B, CLIC1, CLTC, CMTM6, CNOT1, COPB1, COXFA4L3, CSF3R, CTSS, CXCR1, DAPP1, DDX17, DDX3X, DDX5, DHCR24, DMXL2, DNAJA1, DOCK11, DUSP1, DUSP6, EEF1A1, EEF1B2, EEF1G, EHF, EIF2S3, EIF3L, EIF4A2, EIF4B, EIF4G2, ELF1, ELOVL5, EPAS1, ETS2, FAM107B, FBXL5, FCGR2A, FCGR3A, FER1L6, FFAR2, FOS, FPR1, FPR2, FTH1, G0S2, GABARAP, GAPDH, GDI2, GLUL, GNA13, GPCPD1, HCAR3, HCK, HCLS1, HIPK1, HIPK3, HLA-A, HLA-E, HNRNPH1, HNRNPK, HSD17B11, HSP90AA1, HSP90AB1, HSPA1A, HSPA6, HSPA8, HSPH1, IFITM3, IGSF6, IL1B, IQGAP1, IRF2BP2, IVNS1ABP, KIF5B, KLF6, LAPTM5, LCP1, LDHB, LIMK2, LITAF, LMNB1, LYN, MAP3K8, MATR3, MCL1, MSN, MXD1, MYL12B, NAMPT, NCF2, NCOA4, NFE2L2, NFIL3, NFKB1, NFKBIA, NFKBIZ, NIPBL, NQO1, NT5C2, OGT, OSM, PABPC1, PDE4B, PELI1, PFDN5, PFKFB3, PGK1, PICALM, PJA2, PLAU, PLEK, PLXNC1, PNRC1, PPIF, PPP4R1, PRDX1, PRDX5, PRKDC, PROM1, PSME1, PTBP3, PTGS2, PTPRC, PUM2, RAB24, RANBP2, RASSF2, RASSF5, RGS2, RNF149, RNF19A, RPL10, RPL10A, RPL11, RPL12, RPL13, RPL13A, RPL15, RPL19, RPL22, RPL23, RPL23A, RPL24, RPL26, RPL27, RPL27A, RPL29, RPL3, RPL30, RPL31, RPL32, RPL34, RPL35, RPL35A, RPL36A, RPL37, RPL37A, RPL38, RPL39, RPL4, RPL41, RPL5, RPL6, RPL7, RPL7A, RPL9, RPLP0, RPLP1, RPLP2, RPN2, RPS10, RPS11, RPS12, RPS13, RPS15A, RPS17, RPS18, RPS19, RPS2, RPS20, RPS21, RPS23, RPS25, RPS27, RPS27A, RPS29, RPS3, RPS3A, RPS4X, RPS6, RPS7, RPS8, RPS9, RPSA, S100A11, SAMD9, SAMSN1, SARAF, SASH3, SDCBP, SERPINA1, SETX, SF3B1, SH3BGRL, SKIL, SLA, SLC2A3, SLC38A2, SLC6A14, SLPI, SOCS3, SOD1, SORL1, SRGN, STAT1, STK17B, TANK, TMBIM6, TMEM123, TMEM71, TMSB4X, TNFRSF10C, TNFRSF1B, TNFSF10, TNKS2, TPPP3, TPT1, TRANK1, TRIB1, TRIP12, TSPAN13, TUBA1A, TUBA1B, TXNIP, UBA52, UBB, UBR2, UBR5, UGDH, VASP, VMP1, VNN2, VPS13C, WDFY3, WDR83OS, WSB1, XPO6, XRCC5, XRN1, YIPF1, ZC3H11A, ZFAND5, ZFP36, ZFP36L1, ZFP36L2
